Paper: PMC6868758 (part 2 of 3)
Source: Rummagene, which extracts columns of genes from supplementary tables. Genes are given as human symbols even where the study used another organism, and not in the table's order.

Column: 12859_2019_3140_MOESM4_ESM.xlsx-Prostate_microarray_FDR_0_1-Genes
Caption: two groups (see “Methods” section for details). For example, five reference genes (STARD7-AS1, ZCCHC9, RBM1**4**)  Additional file 4 The table contains reference genes and DEGs identified by DDR in prostate cancer microarray data from GEO (Accession: GSE62872)
Genes (2475): A2M, AADAT, AAK1, AARS1, AATF, ABCA1, ABCC1, ABCC4, ABCE1, ABCG2, ABHD10, ABHD12, ABHD2, ABI2, ABRACL, ABT1, ACACA, ACACB, ACAD8, ACAD9, ACADSB, ACBD3, ACBD5, ACER3, ACLY, ACOX2, ACOX3, ACP1, ACP3, ACP6, ACSF2, ACSL3, ACSL5, ACSM1, ACSM3, ACSS1, ACSS3, ACTA2, ACTC1, ACTG2, ACTN4, ACTR8, ACVR2B, ACY1, ADAM9, ADAMTS4, ADAMTS5, ADAP2, ADAT2, ADD3, ADGRF1, ADGRG6, ADGRL2, ADHFE1, ADIPOR1, ADIRF, ADNP2, ADPGK, ADPRHL1, ADRA1A, ADRB1, ADRB2, ADSL, ADSS2, AFAP1L2, AFMID, AFTPH, AGBL5, AGFG1, AGR2, AGR3, AGTPBP1, AGTR1, AHCY, AHNAK2, AHSA1, AIDA, AIFM1, AIG1, AIMP2, AJUBA, AKAP1, AKT1, ALCAM, ALDH18A1, ALDH1A3, ALDH2, ALDH3A2, ALDH3B2, ALDH6A1, ALG14, ALG3, ALG6, ALG8, AMACR, AMBP, AMD1, AMY1A, AMY2A, AMY2B, ANAPC1, ANAPC5, ANGEL2, ANGPT1, ANGPTL1, ANK3, ANKH, ANKLE2, ANKRD10, ANKRD30A, ANKRD34B, ANKRD37, ANO4, ANO6, ANP32E, ANPEP, ANTXR1, ANTXR2, ANXA1, ANXA11, ANXA2, ANXA3, ANXA6, AOC2, AOC3, AOX1, AP1AR, AP1G2, AP3D1, AP3S2, APBB1, APCDD1, APEX1, APLF, APLP2, APMAP, APOBEC3C, APOBEC3G, APOC1, APTX, AQP9, ARCN1, ARFGAP3, ARFGEF1, ARFGEF3, ARFIP2, ARHGAP18, ARHGAP20, ARHGAP32, ARHGDIA, ARHGEF26, ARHGEF38, ARID1A, ARID5B, ARK2C, ARL15, ARL4D, ARL5B, ARMCX1, ARMCX3, ARMCX4, ARMCX5, ARPC1A, ARPC3, ARSJ, ARV1, AS3MT, ASB2, ASB3, ASCL2, ASNS, ASPN, ASRGL1, ATL2, ATOSA, ATOX1, ATP11A, ATP11B, ATP13A3, ATP1A1, ATP1A2, ATP1B1, ATP2A1, ATP2B1, ATP2B4, ATP2C1, ATP5F1B, ATP6V0A1, ATP6V1B2, ATP6V1H, ATP7B, ATP8A1, ATP8A2, ATP8B2, ATPAF1, ATR, ATRNL1, ATXN2L, AUP1, AUTS2, AZGP1, AZIN1, B2M, BACE2, BAIAP2, BAIAP2L1, BAMBI, BANK1, BAZ2A, BBX, BCAM, BCCIP, BCHE, BCKDHA, BCL11A, BCL2L1, BCL9, BCOR, BDH1, BDH2, BDP1, BECN1, BEX1, BGN, BHLHE41, BICD1, BIK, BIRC5, BLNK, BLOC1S6, BLTP2, BMP5, BMPER, BMPR1B, BOLA3, BOP1, BPHL, BPNT1, BRD3, BRD9, BRI3BP, BRSK2, BRWD3, BSG, BTAF1, BTBD3, BTF3L4, BUB3, BUD31, BYSL, BZW1, BZW2, C12orf75, C15orf40, C18orf32, C1QBP, C1QTNF9B, C1orf54, C2CD3, C4A, C6orf62, C7, C9orf152, C9orf85, CAAP1, CAB39, CAB39L, CACHD1, CACNA1D, CACNA2D1, CAD, CADM1, CALD1, CALM1, CALR, CAMK1, CAMK2B, CAMKK2, CANT1, CANX, CAPG, CARD16, CASD1, CATSPER2, CAV1, CAV2, CAVIN1, CAVIN3, CBR3, CBR4, CBS, CBX3, CBX4, CCDC125, CCDC136, CCDC154, CCDC159, CCDC167, CCDC186, CCDC47, CCDC50, CCDC6, CCDC60, CCDC68, CCDC78, CCDC80, CCDC82, CCDC88C, CCL11, CCNB2, CCND2, CCNG1, CCNG2, CCSER1, CCSER2, CCT2, CCT3, CCT5, CCT7, CCZ1, CD151, CD164, CD177, CD200, CD24, CD2AP, CD40, CD59, CD68, CDC14A, CDC42EP1, CDC42EP3, CDC42SE1, CDC42SE2, CDC50B, CDCA4, CDH1, CDH10, CDH11, CDH7, CDK19, CDK4, CDK5, CDK7, CDS1, CELF1, CEMIP2, CENPN, CENPO, CEP126, CEP170B, CEP83, CERS2, CERS4, CES1, CFAP298, CFAP97, CFD, CFL2, CGNL1, CHCHD1, CHD9, CHKA, CHML, CHMP4C, CHN1, CHN2, CHRDL1, CHRM3, CHST10, CHST9, CIAO2A, CIB1, CILK1, CITED2, CKB, CKS2, CLCN3, CLDN20, CLDN3, CLDN7, CLDN8, CLIC6, CLINT1, CLIP3, CLIP4, CLPP, CLTA, CLTC, CLU, CLVS2, CMAS, CMC2, CMPK1, CNDP2, CNKSR2, CNKSR3, CNN1, CNN2, CNOT1, CNOT11, CNPY2, CNRIP1, CNTN1, CNTRL, COA4, COASY, COBLL1, COG3, COL12A1, COL14A1, COL28A1, COL4A5, COL4A6, COL6A1, COL6A2, COL9A1, COL9A2, COLEC12, COPA, COPB1, COPB2, COPG1, COPS5, COPS6, CORO1B, CORO1C, COX16, COX4I1, COX5A, COX7A1, COXFA4L3, CPA6, CPD, CPEB3, CPLX3, CPNE4, CPQ, CPSF7, CRABP1, CRABP2, CRACR2B, CRAT, CRCP, CREB3L1, CREB3L2, CREB3L4, CRISP3, CRISPLD1, CRISPLD2, CRK, CRLS1, CRYAB, CRYBA2, CRYZ, CS, CSE1L, CSF3R, CSGALNACT1, CSNK2A1, CSRP1, CST2, CST3, CSTA, CTF1, CTPS2, CTSD, CTTNBP2, CTTNBP2NL, CUBN, CUL4A, CUTA, CWC15, CXADR, CXCL10, CXCL12, CXCL13, CXCL14, CXXC5, CYB5A, CYBRD1, CYFIP2, CYP2J2, CYP3A5, CYP4B1, CYSRT1, CYTH2, CYTH3, DAB1, DAB2, DAD1, DAP, DAP3, DAPK1, DAPL1, DAZAP1, DBT, DBX1, DCAF12, DCAF13, DCAF17, DCAF7, DCAF8, DCBLD1, DCN, DCTD, DCTN5, DCUN1D1, DDAH1, DDOST, DDR2, DDT, DDX18, DDX21, DDX31, DDX46, DDX56, DECR1, DEFB109B, DEFB131A, DENND11, DENND2B, DES, DGCR2, DGKD, DGKH, DGLUCY, DHX32, DHX33, DIAPH1, DIO2, DIXDC1, DKC1, DKK3, DLG1, DLGAP3, DLX1, DMD, DMPK, DNAAF2, DNAH1, DNAH5, DNAJA1, DNAJA4, DNAJB11, DNAJB4, DNAJC1, DNAJC10, DNAJC12, DNAJC14, DNAJC19, DNAJC2, DNAJC21, DNAJC5, DNAJC7, DNALI1, DNASE2B, DND1, DNM3, DNMBP, DNPH1, DOCK4, DOCK6, DOK4, DOP1B, DPP3, DPT, DPY19L3, DPYSL3, DRC11, DRC8, DSC2, DSC3, DST, DTX3L, DUOX1, DUOXA1, DUSP14, DYNC1H1, DYNLT3, DZIP1, E2F5, EBF2, ECHDC1, ECI2, ECPAS, EDA2R, EDEM3, EDIL3, EDNRB, EDRF1, EEF1B2, EEF1E1, EEF2, EEIG2, EFCAB7, EFEMP1, EFNA4, EFR3A, EFS, EIF1AD, EIF2A, EIF2AK1, EIF2AK2, EIF2AK4, EIF2B3, EIF2B4, EIF2S2, EIF2S3, EIF3A, EIF3B, EIF3I, EIF3J, EIF3M, EIF4A2, EIF4E3, EIF4G1, EIF4G3, EIF5B, ELL2, ELL3, ELOB, ELOVL5, ELOVL7, ELP1, ELP2, EMB, EML4, ENAH, ENC1, ENO1, ENOPH1, ENPP1, ENPP3, ENPP5, ENTPD3, ENTPD5, ENTPD6, ENTREP1, EOGT, EPAS1, EPB41L3, EPCAM, EPHA3, EPHA7, EPN3, EPRS1, EPS8L2, ERAL1, ERBB3, ERG, ERGIC3, ERO1B, ERP29, ESRP1, ESRP2, ETFA, ETHE1, ETS2, EVA1C, EVC2, EVL, EXOC5, EXOC6, EYA4, EZH2, F10, F2R, F5, F8, FABP5, FADS1, FADS2, FAF1, FAM107B, FAM117B, FAM162A, FAM162B, FAM177B, FAM184A, FAM221A, FAM222B, FAM234B, FAM3B, FAM50A, FAM53C, FAM81A, FAM90A18, FAM90A8, FAM91A1, FANCF, FARP1, FARSA, FARSB, FAS, FASN, FASTKD3, FAT2, FAT4, FAXDC2, FBLN1, FBP1, FBXO25, FBXO32, FBXW5, FBXW8, FER, FERMT1, FERMT2, FGF10, FGF7, FGFR1, FGFR2, FGFRL1, FH, FHDC1, FHL1, FICD, FILIP1, FITM2, FKBP3, FKBP4, FLNA, FLNC, FLRT3, FMNL2, FMNL3, FMO2, FMO5, FMOD, FNBP1L, FNIP2, FNTA, FOLH1, FOXRED2, FRK, FRMD6, FSCN2, FST, FTSJ3, FUBP1, FUCA2, FUT5, FXN, FYRD1, FZD4, FZD7, G3BP1, G3BP2, GABRE, GADD45G, GAK, GAL, GALNT1, GALNT3, GALNT7, GAN, GANAB, GART, GASK1B, GATA3, GATA6, GATAD2A, GBP1, GBP2, GCC2, GCNT1, GCNT2, GCOM1, GDE1, GDF15, GDI2, GDPD1, GET3, GFM1, GFOD1, GFPT1, GFPT2, GFUS, GGCT, GGCX, GGT1, GGTLC1, GID8, GJA1, GJB1, GLB1L2, GLB1L3, GLCCI1, GLI3, GLO1, GLUD1, GLYATL1, GMDS, GMFG, GNAI2, GNAL, GNAO1, GNAZ, GNB2, GNL3, GNPNAT1, GNS, GOLGA2, GOLGA3, GOLGA4, GOLGA5, GOLM1, GOLPH3, GOT2, GPATCH2, GPD1L, GPHRA, GPHRB, GPN1, GPNMB, GPR158, GPR160, GPR87, GPRASP1, GPSM2, GPX3, GPX7, GRAMD4, GRHL2, GRIN3A, GRINA, GRK2, GRM2, GRPR, GSDME, GSE1, GSK3A, GSN, GSPT1, GSTM1, GSTM2, GSTM3, GSTM4, GSTM5, GSTO2, GSTP1, GTF2I, GTF2IRD2, GTF3A, GTF3C1, GTF3C6, GTPBP4, GTPBP6, GUCY1A1, GUF1, GULP1, GUSB, H2AC14, H2AC18, H2BC12, H2BC26, H3-3B, H4C11, H4C12, H4C14, H4C3, H4C4, H4C5, HACD2, HADHB, HAS3, HAT1, HDAC1, HDHD2, HDHD5, HDIP1, HEATR1, HEATR5A, HEATR5B, HEBP2, HECTD1, HECTD4, HEPH, HERC3, HERC4, HES4, HEXA, HEY2, HEYL, HFE, HHAT, HIBADH, HID1, HIF1A, HIF3A, HIP1, HIPK2, HIVEP1, HLA-A, HLA-B, HLA-C, HLA-DMB, HLCS, HLTF, HMG20B, HMGB3, HMGCLL1, HMGCR, HMGN1, HMGN5, HMGXB4, HMOX2, HNF1B, HNRNPA1, HNRNPK, HNRNPUL2, HOMER1, HOXA4, HOXB13, HOXC6, HOXD10, HOXD11, HPF1, HPGDS, HPN, HRAS, HS2ST1, HS3ST3B1, HSD17B11, HSD17B13, HSF1, HSPA13, HSPA4L, HSPB6, HSPB8, HSPE1, HSPG2, HTRA2, HYOU1, HYPK, IAH1, IARS1, IARS2, ICA1, ICE2, ID3, ID4, IER3, IER3IP1, IFI30, IFITM3, IFNAR1, IFNGR2, IFRD1, IFT74, IGF1, IGF2, IGF2R, IGFBP2, IGFBP4, IGFBP5, IKBKB, IKZF5, IL13RA1, IL17RE, IL1B, IL20RA, IL33, IL3RA, IL6ST, ILF2, IMP4, IMPA1, IMPDH2, INHBA, INO80, INO80C, INPP4A, INPP4B, INPP5D, INPP5K, INTS10, INTS12, INTS13, INTS15, INTS6L, IP6K2, IPO7, IPO8, IQGAP2, IRAG1, IRAG2, ISG20L2, ITGA2, ITGA5, ITGAV, ITGB1BP2, ITGB3, ITGB6, ITGBL1, ITM2C, ITPA, ITPR2, IWS1, JAG1, JAK2, JAZF1, JTB, JUP, KANK2, KANSL1L, KANSL3, KATNAL1, KCNAB1, KCNC2, KCNG3, KCNH8, KCNJ14, KCTD13, KCTD3, KCTD9, KDELR2, KDM4C, KDM5B, KDM6A, KDM7A, KHDC4, KHDRBS3, KIAA0319L, KIAA1210, KIF13B, KIF16B, KIF21A, KIF5B, KIF5C, KIT, KITLG, KLF5, KLF6, KLF8, KLHDC1, KLHL11, KLHL13, KLHL23, KLHL8, KLK2, KLK3, KLK4, KMT5B, KNOP1, KPNA2, KPNA3, KPNB1, KRI1, KRT13, KRT14, KRT15, KRT17, KRT23, KRT32, KRT5, KRT6C, KRT8, KRTAP4-3, L3MBTL3, L3MBTL4, LAMB2, LAMB3, LAMP2, LAMTOR5, LAP3, LARP1, LARP1B, LARS1, LAYN, LBH, LCA5, LCLAT1, LCORL, LCP1, LDB3, LDHA, LDHB, LEF1, LEO1, LETM1, LETMD1, LFNG, LGALS3BP, LGALS8, LGI3, LGR6, LIG3, LIG4, LIMS1, LIPA, LIPH, LMAN1, LMAN1L, LMAN2, LMBR1, LMNA, LMNB1, LMOD1, LMX1A, LONP1, LPCAT3, LRATD2, LRBA, LRCH2, LRIF1, LRIG1, LRP12, LRP2BP, LRPPRC, LRRC59, LRRC7, LRRC8B, LRRFIP2, LRRIQ1, LRRN1, LRTM1, LSAMP, LSM11, LSM7, LSR, LTA4H, LTAP1, LTBP1, LTBP4, LTBR, LUZP2, LYPLA1, LYSET, LZTR1, MAB21L2, MACIR, MACROH2A1, MAEA, MAGED1, MAGI2, MAGI3, MAL2, MALT1, MAML2, MAML3, MAN2B1, MAOA, MAOB, MAP1A, MAP1B, MAP2, MAP2K1, MAP2K2, MAP2K6, MAP4K3, MAP4K4, MAP7, MAP9, MAPK6, MAPK9, MAPKAP1, MAPKAPK3, MARK2, MARVELD1, MARVELD2, MASP1, MATN2, MATR3, MB, MBNL2, MBOAT2, MCC, MCCC2, MCF2L, MCMBP, MCOLN2, MCTP1, MCTP2, MCUR1, MDH2, ME1, MECP2, MEIS1, MEIS2, MEMO1, MET, METTL13, METTL24, METTL26, METTL3, METTL8, MEX3C, MFHAS1, MFSD12, MGAT4A, MGAT5, MGME1, MGST1, MGST2, MGST3, MIA3, MICAL2, MICALL1, MICALL2, MICU1, MID1, MIF, MIOS, MIPEP, MIS18BP1, MITD1, MIX23, MKNK2, MKRN1, MLPH, MLST8, MMADHC, MME, MMP16, MMP3, MNT, MOAP1, MOGS, MON1B, MPC2, MPDU1, MPHOSPH10, MPHOSPH8, MPP7, MPPED2, MPV17, MPZL1, MPZL2, MR1, MRFAP1, MRPL17, MRPL19, MRPL20, MRPL3, MRPL37, MRPL42, MRPL45, MRPL51, MRPL57, MRPS24, MRPS33, MRPS35, MRPS5, MRS2, MRTO4, MS4A7, MS4A8, MSH3, MSH5, MSMB, MSMO1, MSRB3, MT1M, MT1X, MT2A, MTA1, MTA2, MTARC1, MTCH2, MTCL3, MTERF3, MTFR1, MTG1, MTHFD1, MTHFD1L, MTHFD2, MTHFR, MTIF2, MTIF3, MTMR12, MTMR2, MTMR6, MTOR, MTRR, MTSS2, MTX2, MYADM, MYB, MYBPC1, MYC, MYEF2, MYH10, MYH11, MYL6, MYL9, MYLK, MYO19, MYO1B, MYO1D, MYO1E, MYO5C, MYO6, MYOCD, MYOF, MYRFL, MYRIP, NAA25, NAA38, NAA60, NAALADL2, NACA, NAP1L1, NARS2, NAT9, NAV2, NAV3, NAXE, NBL1, NCALD, NCAM1, NCEH1, NCKAP5, NDC1, NDE1, NDN, NDNF, NDRG2, NDST1, NDUFA9, NDUFAF2, NDUFB10, NDUFB5, NDUFB9, NDUFS6, NDUFV2, NECTIN3, NEDD4L, NEFH, NEFL, NEK3, NEK5, NELL2, NET1, NETO2, NEXN, NF1, NFIA, NFXL1, NHERF1, NHSL3, NIF3L1, NIFK, NIN, NIPA1, NIPAL3, NIPSNAP1, NIT1, NKRF, NLK, NMRAL1, NOB1, NOC2L, NOL8, NOLC1, NONO, NOP56, NOP58, NOPCHAP1, NOS1, NOX4, NPAS2, NPEPPS, NPFF, NPLOC4, NPY, NR2F6, NR3C1, NRCAM, NRDC, NRIP1, NRK, NRP1, NSD2, NSF, NSMCE1, NSUN2, NSUN5, NSUN6, NSUN7, NT5DC2, NT5E, NTAQ1, NTF4, NTHL1, NTN4, NTRK3, NUCB2, NUDCD2, NUDT4B, NUDT8, NUFIP2, NUP205, NUP214, NUP42, NUP88, NUP93, NUPR1, NVL, NWD1, NXPE3, NXPE4, OAS2, OAZ1, OAZ3, OCIAD2, OCLN, ODC1, ODF2, ODR4, OGDH, OGFRL1, OGN, OLFM4, OR2W3, OR51A7, OR51E1, OR51E2, OR51F1, OR51F2, OR51G1, OR51G2, OR51S1, OR51T1, OR52H1, OR52R1, OR56A1, ORAI2, ORM1, ORM2, OSBP2, OTUB1, OTUD6B, OXA1L, OXLD1, P2RX4, P3H1, P3H2, P4HA1, P4HB, PA2G4, PABPC1, PABPC3, PABPC4, PACC1, PACS1, PAGE4, PAICS, PAK2, PAK3, PALLD, PANK3, PAPOLA, PAPSS1, PAQR6, PARD6G, PARM1, PARVA, PATE1, PAWR, PBOV1, PBX2, PCBD1, PCDH7, PCDH9, PCDHB16, PCDHB5, PCDHB9, PCF11, PCGF1, PCGF3, PCM1, PCNX3, PCNX4, PCP4, PCSK6, PCTP, PDCD2L, PDCD4, PDCD5, PDCD7, PDE11A, PDE1C, PDE3B, PDE4DIP, PDE7B, PDGFA, PDGFC, PDIA3, PDIA4, PDIA5, PDIA6, PDIK1L, PDK1, PDK4, PDLIM1, PDLIM5, PDLIM7, PDS5A, PDSS2, PDZD4, PDZD7, PDZRN4, PEAK1, PELO, PER3, PEX10, PEX14, PEX26, PFAS, PFKL, PGAP1, PGAP6, PGD, PGM2, PGM3, PGM5, PGR, PGRMC1, PHAF1, PHB2, PHF10, PHF12, PHF14, PHF21B, PHF8, PHKB, PHPT1, PI15, PI4KA, PIAS1, PIAS2, PICALM, PICK1, PIEZO1, PIGM, PIGY, PIK3C2G, PIK3R1, PIK3R3, PIK3R5, PILRB, PIM2, PITPNA, PKN1, PLA1A, PLA2G12A, PLA2G7, PLAGL1, PLBD1, PLCD4, PLCH2, PLCL1, PLEKHA5, PLEKHB1, PLEKHH1, PLEKHH2, PLEKHS1, PLN, PLP2, PLPP1, PLPP3, PLPP5, PLPP6, PLPPR1, PM20D2, PMEPA1, PMM2, PMPCA, PMPCB, PMS1, PNKP, PNMA1, PNO1, PNP, PNPLA4, PNPT1, PODN, PODXL2, POLB, POLD2, POLE, POLG, POLN, POLR1B, POLR1F, POLR2F, POLR2H, POLR3E, POM121, POM121C, POMGNT1, POMK, POSTN, POTEC, PPA1, PPARGC1A, PPFIA2, PPHLN1, PPIB, PPIL2, PPM1E, PPM1H, PPM1J, PPM1L, PPP1CA, PPP1R12A, PPP1R14B, PPP1R15B, PPP1R1A, PPP1R1B, PPP1R21, PPP1R35, PPP1R9A, PPP2CA, PPP2R1A, PPP2R1B, PPP2R2D, PPP3CA, PPP4C, PRAC1, PRB3, PRDM5, PRDM8, PRDX4, PRELID3B, PRELP, PREP, PRICKLE2, PRKAA1, PRKAA2, PRKAG2, PRKCA, PRKCB, PRKCH, PRKCSH, PRKDC, PRKG1, PRMT1, PRMT3, PRMT6, PRMT9, PROK1, PROS1, PRPS1, PRPSAP1, PRR14, PRR15L, PRR16, PRRT2, PRSS50, PRSS8, PSD3, PSMA1, PSMA5, PSMA6, PSMA7, PSMB3, PSMB6, PSMB7, PSMC2, PSMC5, PSMD1, PSMD13, PSMD3, PSMD8, PSME4, PSMG3, PSMG4, PSTPIP2, PTBP1, PTBP3, PTCH2, PTCHD1, PTCHD4, PTDSS1, PTGDS, PTGIS, PTGR2, PTGS1, PTMA, PTN, PTOV1, PTP4A3, PTPN13, PTPN18, PTPRJ, PTPRM, PTPRN2, PTPRT, PTRH2, PTS, PTTG1, PUF60, PUM3, PUS7, PWWP2B, PXDN, PYGM, PYROXD2, QRICH1, QSOX2, RAB11A, RAB11FIP2, RAB17, RAB18, RAB22A, RAB25, RAB26, RAB30, RAB34, RAB35, RAB39B, RAB3B, RAB3D, RAB3IP, RAB5B, RABEP1, RAD21, RAD23B, RALBP1, RALGAPA2, RALGAPB, RAMAC, RAN, RANBP2, RAP1GAP, RAP1GAP2, RAPGEF4, RAPGEF5, RARB, RASA4, RASD1, RASGRF2, RASSF2, RASSF3, RB1CC1, RBCK1, RBFOX2, RBFOX3, RBIS, RBM15, RBM4, RBM47, RBMS2, RBMS3, RBMX, RBP1, RBPMS, RBPMS2, RC3H2, RCC1, RCC2, RCL1, RCOR3, REEP6, RELN, REPIN1, REPS2, RER1, RESF1, REXO2, RGN, RGPD3, RGPD5, RGS10, RGS22, RGS7BP, RHOJ, RHPN2, RILP, RIMS1, RIMS2, RINT1, RIOK1, RIPK2, RIPOR2, RLF, RMDN2, RMI1, RMND5A, RND3, RNF103, RNF130, RNF138, RNF144A, RNF157, RNF180, RNF2, RNF217, RNF31, RNF44, ROBO1, ROBO2, ROBO3, ROM1, ROMO1, ROR2, RORB, RORC, RPA2, RPAIN, RPIA, RPL10, RPL13A, RPL17, RPL21, RPL22L1, RPL23, RPL23A, RPL24, RPL27, RPL27A, RPL30, RPL32, RPL35A, RPL36A, RPL37, RPL6, RPL7, RPL7A, RPL9, RPLP0, RPN1, RPN2, RPS13, RPS14, RPS16, RPS18, RPS26, RPS27, RPS28, RPS29, RPS3A, RPS4X, RPS4Y1, RPS5, RPS6, RPS6KA2, RPS6KA3, RPS6KA6, RPS6KC1, RPS7, RPSA, RPUSD1, RPUSD4, RRP12, RRS1, RSBN1L, RSL1D1, RTCB, RTL8C, RTN1, RTRAF, RUNDC1, RUNX2, RUVBL1, RXYLT1, S100A1, S100A16, S100A6, SACK1A, SACK1B, SAMD11, SAMD12, SAMD13, SAMD5, SAR1B, SAT1, SAXO6, SCAF11, SCAND3, SCCPDH, SCFD2, SCGB1A1, SCN7A, SCO2, SCPEP1, SCRN1, SDF4, SDHA, SDK1, SEC11C, SEC16A, SEC22C, SEC23B, SEC23IP, SEC24A, SEC24D, SEC61A1, SEC61G, SECISBP2, SEL1L, SEL1L3, SELENOI, SELENOP, SELENOS, SEMA3D, SEMA3E, SEMA6D, SERGEF, SERINC1, SERINC2, SERINC5, SERP1, SERP2, SERPINA11, SERPINB1, SERPINB11, SERPINB5, SERPINF1, SERTAD4, SET, SETD7, SFN, SFRP4, SFT2D1, SFXN2, SFXN4, SGCB, SGMS1, SH3RF1, SHANK2, SHISA3, SHROOM1, SHROOM2, SIM2, SIPA1L3, SIX4, SKAP2, SKIC3, SLAIN1, SLC10A5, SLC10A7, SLC12A2, SLC12A7, SLC14A1, SLC15A1, SLC16A7, SLC18A2, SLC19A2, SLC20A1, SLC22A17, SLC22A23, SLC25A13, SLC25A25, SLC25A29, SLC25A3, SLC25A32, SLC25A33, SLC25A39, SLC25A40, SLC25A42, SLC25A6, SLC26A1, SLC26A2, SLC2A5, SLC30A1, SLC30A7, SLC31A1, SLC33A1, SLC33A2, SLC35B1, SLC35E1, SLC35F5, SLC37A3, SLC38A11, SLC39A2, SLC39A6, SLC39A7, SLC39A9, SLC43A1, SLC44A5, SLC45A2, SLC4A4, SLC4A7, SLC51B, SLC71A2, SLC7A1, SLC7A11, SLC8A1, SLC9A2, SLC9A7, SLC9B2, SLIRP, SLIT1, SLIT2, SLITRK6, SMAD3, SMAP2, SMARCA4, SMARCC1, SMC4, SMDT1, SMG5, SMOC1, SMOX, SMPD4, SMPDL3B, SMR3B, SMS, SMTN, SMURF2, SMYD2, SMYD3, SNAI2, SNAP25, SNCA, SNCG, SND1, SNRK, SNRNP40, SNRPB2, SNUPN, SNX10, SNX25, SNX5, SNX7, SOHLH1, SORBS1, SOX2, SOX4, SP140L, SPARCL1, SPART, SPAST, SPATA13, SPATA25, SPATA6, SPCS3, SPDEF, SPECC1, SPG11, SPG21, SPICE1, SPIDR, SPINT1, SPOCK1, SPOCK3, SPON1, SPON2, SPOPL, SPP1, SPRY2, SPRYD4, SPTBN2, SPTBN5, SPTLC3, SPTSSA, SRCAP, SRD5A3, SRM, SRP72, SRP9, SRPRB, SRPX, SRSF6, SS18L2, SSBP1, SSBP2, SSR1, SSR2, SSR3, SSR4, ST14, ST3GAL5, ST6GALNAC2, STAC, STAP2, STARD3NL, STARD4, STARD7, STEAP1, STEAP2, STEAP4, STK17B, STK32C, STK33, STK39, STOM, STOML2, STRIP1, STRN, STT3A, STX19, STX3, SUDS3, SUPV3L1, SURF4, SUSD4, SVIL, SWI5, SYAP1, SYBU, SYDE1, SYNE1, SYNE4, SYNGR2, SYNJ2, SYNJ2BP, SYNM, SYNPO2, SYTL2, SYVN1, TAB3, TACC1, TACC3, TACSTD2, TAF1D, TAF5L, TAGLN, TALDO1, TANC1, TAOK1, TAOK3, TARBP1, TARP, TARS1, TASOR2, TATDN1, TBC1D15, TBC1D3, TBC1D30, TBC1D31, TBC1D3B, TBC1D3C, TBC1D3F, TBC1D3G, TBC1D3H, TBC1D4, TBC1D8, TBCCD1, TBCE, TBL1X, TBL1XR1, TC2N, TCEAL2, TCEAL4, TCF21, TCIM, TCP1, TCTN3, TDRD1, TDRKH, TEAD1, TEAD4, TEC, TENM1, TENT4B, TESMIN, TET3, TFB2M, TGFB1I1, TGFB2, TGFB3, TGFBRAP1, TGM2, TGM4, THAP12, THBS4, THOC1, THOC2, THSD4, TIAM2, TIMM13, TIMM9, TIMP3, TINF2, TJP1, TKT, TLCD1, TLCD5, TLE1, TLE3, TLN1, TLN2, TLR3, TLR4, TM4SF1, TMA16, TMBIM1, TMC4, TMC5, TMED3, TMED4, TMED5, TMEFF2, TMEM106B, TMEM125, TMEM134, TMEM135, TMEM144, TMEM165, TMEM178A, TMEM181, TMEM183A, TMEM190, TMEM205, TMEM209, TMEM219, TMEM223, TMEM229A, TMEM237, TMEM248, TMEM252, TMEM259, TMEM263, TMEM39A, TMEM40, TMEM45B, TMEM50A, TMEM69, TMEM87A, TMEM87B, TMLHE, TMSB10, TMSB15A, TMTC4, TMX2, TNC, TNFSF10, TNK2, TNS1, TNS3, TNS4, TOGARAM1, TOM1L1, TOM1L2, TOMM20, TOMM34, TOP1, TOP2A, TOP6BL, TOR1A, TOR1AIP1, TOR1B, TOX4, TP53BP2, TP53INP1, TP63, TPD52, TPI1, TPM1, TPM2, TPMT, TPSAB1, TRAF4, TRAF7, TRAP1, TRAPPC5, TRAPPC8, TRERF1, TRHDE, TRIB1, TRIM22, TRIM24, TRIM26, TRIM27, TRIM29, TRIM33, TRIM36, TRIM40, TRIM68, TRIM72, TRIO, TRMT44, TRO, TRPC1, TRPC4, TRPM4, TRPM8, TRPS1, TRPT1, TRPV6, TRUB1, TRUB2, TSC2, TSC22D3, TSFM, TSG101, TSHZ3, TSPAN1, TSPAN13, TSPAN18, TSPAN2, TSPYL2, TTC17, TTC22, TTC3, TTC6, TUBB, TUBB2A, TUBE1, TUBGCP4, TUBGCP5, TUFM, TUFT1, TUT7, TWIST1, TXN, TXNDC11, TXNDC12, TXNL4A, UACA, UAP1, UBA1, UBA2, UBA52, UBAP2, UBE2D2, UBE2E2, UBE2E3, UBE2G1, UBE2H, UBE2J1, UBE2Q1, UBE2R2, UBE2Z, UBR4, UBR5, UFC1, UFD1, UGDH, UNC13B, UPK1A, UQCC2, UQCRH, UQCRQ, USP15, USP17L2, USP3, USP33, USP39, USP51, USP7, USP9Y, UTP6, UTRN, VAV2, VCAN, VCL, VCP, VEGFA, VEZT, VGLL3, VIT, VKORC1L1, VMP1, VPS13A, VPS13B, VPS26B, VPS37A, VPS37B, VPS8, VSNL1, VSTM2L, VSX2, VWA5A, WARS2, WASF3, WASHC2A, WASHC2C, WBP4, WDR12, WDR3, WDR37, WDR45B, WDR55, WDR6, WDR75, WFDC1, WFDC2, WIF1, WIPI1, WSB2, WWC1, WWP2, XAB2, XBP1, XPO1, XPO5, XPO6, XPOT, XRN2, XYLB, YARS1, YBEY, YES1, YPEL1, YPEL2, YTHDF1, YWHAE, YWHAG, ZBED4, ZBTB4, ZBTB41, ZBTB7B, ZC3H8, ZCCHC17, ZCCHC9, ZCRB1, ZDHHC18, ZDHHC20, ZDHHC23, ZDHHC9, ZEB2, ZER1, ZFAND1, ZFP36L1, ZFP36L2, ZFP62, ZFP69, ZKSCAN1, ZMIZ1, ZMIZ2, ZMPSTE24, ZMYND8, ZNF121, ZNF124, ZNF146, ZNF217, ZNF226, ZNF229, ZNF233, ZNF239, ZNF260, ZNF276, ZNF3, ZNF30, ZNF334, ZNF33A, ZNF350, ZNF385B, ZNF431, ZNF432, ZNF44, ZNF443, ZNF460, ZNF483, ZNF511, ZNF519, ZNF524, ZNF532, ZNF543, ZNF544, ZNF577, ZNF581, ZNF592, ZNF610, ZNF613, ZNF614, ZNF615, ZNF627, ZNF649, ZNF652, ZNF66, ZNF660, ZNF664, ZNF667, ZNF676, ZNF692, ZNF7, ZNF711, ZNF737, ZNF75A, ZNF777, ZNF799, ZNF804A, ZNF90, ZNF93, ZNG1A, ZSCAN16, ZSCAN2, ZSCAN32
